Paper: PMC12658107
Source: Rummagene, which extracts columns of genes from supplementary tables. Genes are given as human symbols even where the study used another organism, and not in the table's order.

Column: 41467_2025_65597_MOESM1_ESM.pdf-0-Unnamed_0; 41467_2025_65597_MOESM4_ESM.xlsx-figre3-b_supple_table1-gene_symbol; 41467_2025_65597_MOESM4_ESM.xlsx-figure3-f__2-node
Genes (43): CARHSP1 DTYMK DCTN1 MIF HAGH ADD1 PPME1 ACP1 THTPA NAP1L4 UROD PSMD9 PSMG3 PRTFDC1 DNAJC6 MRI1 CRADD CA2 DNPH1 ARHGAP1 RANBP1 EIF4B DNAJB2 HEBP1 AK1 CCS SOD1 BLVRB FES CHMP1A ST13 CASQ2 DDI2 CA1 HMBS EIF5 C9orf40 STAMBP SH3GLB2 YOD1 PTRHD1 ACYP1 WASF3

Column: 41467_2025_65597_MOESM4_ESM.xlsx-figure3-f__1-protein_name; 41467_2025_65597_MOESM4_ESM.xlsx-figure3-f__2-from; 41467_2025_65597_MOESM4_ESM.xlsx-figure3-f__2-to
Genes (27): DNAJC6 DCTN1 YOD1 AK1 PSMD9 HMBS UROD STAMBP PTRHD1 BLVRB SOD1 CHMP1A DNAJB2 ADD1 CA2 MIF FES HAGH PRTFDC1 THTPA ACP1 DTYMK EIF5 EIF4B MRI1 CCS CA1

Column: 41467_2025_65597_MOESM4_ESM.xlsx-figure3-d_e-Unnamed_4
Genes (15): RANBP17 MIF FES WASF3 SH3GLB2 ACP1 CASQ2 ARHGAP1 EIF4B THTPA CRADD DNAJB2 SOD1 ARHGAP17 DCTN1
